Paper: PMC8235843
Source: Rummagene, which extracts columns of genes from supplementary tables. Genes are given as human symbols even where the study used another organism, and not in the table's order.

Column: 13046_2021_Article_2016.nxml--Report
Genes (7): AR, ARID1A, ATM, CTNNB1, DDR2, ESR1, TP53

Column: 13046_2021_2016_MOESM7_ESM.xlsx-SupT5-Supplementary_Table_7_Compared_to_the_previously_reported_genomic_landscape_of_HCC
Caption: described in this study are in line with the genomic landscape of HCC [11, 5**7**]  Additional file 7
Genes (29): ALB, APOB, ARID1A, ARID2, ATM, AXIN1, BRAF, CDKN1A, CDKN2A, CTNNB1, GNAS, HNF1A, HRAS, IL6ST, IRF2, JAK1, KEAP1, KRAS, MAP1B, NFE2L2, NRAS, PIK3CA, RPS6KA3, SETD2, STAT3, TERT, TP53, TSC1, TSC2

Column: 13046_2021_2016_MOESM2_ESM.xlsx-SupT2-Unnamed_4
Caption: In total, 131 somatic SNVs, 17 somatic indels and **2**  Additional file 2
Genes (34): APC, AR, ARID1A, ATM, BRAF, BRCA2, CCND1, CCNE1, CDK12, CDK6, CTNNB1, DDR2, EGFR, ERBB2, ESR1, FGFR1, FGFR2, GNAS, HNF1A, IDH1, IDH2, MET, MYC, NFE2L2, NTRK1, NTRK3, PIK3CA, PTEN, RAF1, RB1, ROS1, STK11, TERT, TP53

Column: 13046_2021_2016_MOESM1_ESM.xlsx-SupT1-Supplementary_Table_1_All_four_major_variant_classes_detecting_by_Guardant360_v2_11
Caption: ml of plasma, and genomic alterations were analyzed as described by Lanman et al. [3**1**]  Additional file 1
Genes (10): AKT1, BRAF, CDK4, ERBB2, GATA3, IDH2, MAPK1, NF1, PDGFRA, RHEB

Column: 13046_2021_2016_MOESM1_ESM.xlsx-SupT1-Unnamed_1
Caption: ml of plasma, and genomic alterations were analyzed as described by Lanman et al. [3**1**]  Additional file 1
Genes (11): ALK, BRCA1, CDK6, ESR1, GNA11, JAK2, MAPK3, NFE2L2, PIK3CA, RHOA, TP53

Column: 13046_2021_2016_MOESM1_ESM.xlsx-SupT1-Unnamed_2
Caption: ml of plasma, and genomic alterations were analyzed as described by Lanman et al. [3**1**]  Additional file 1
Genes (11): APC, BRCA2, CDK12, EZH2, GNAQ, JAK3, MET, NOTCH1, PTEN, RIT1, TSC1

Column: 13046_2021_2016_MOESM1_ESM.xlsx-SupT1-Unnamed_3
Caption: ml of plasma, and genomic alterations were analyzed as described by Lanman et al. [3**1**]  Additional file 1
Genes (11): AR, CCND1, CDKN2A, FBXW7, GNAS, KIT, MLH1, NPM1, PTPN11, ROS1, VHL

Column: 13046_2021_2016_MOESM1_ESM.xlsx-SupT1-Unnamed_4
Caption: ml of plasma, and genomic alterations were analyzed as described by Lanman et al. [3**1**]  Additional file 1
Genes (10): ARAF, CCND2, CTNNB1, FGFR1, HNF1A, KRAS, MPL, NRAS, RAF1, SMAD4

Column: 13046_2021_2016_MOESM1_ESM.xlsx-SupT1-Unnamed_5
Caption: ml of plasma, and genomic alterations were analyzed as described by Lanman et al. [3**1**]  Additional file 1
Genes (10): ARID1A, CCNE1, DDR2, FGFR2, HRAS, MAP2K1, MTOR, NTRK1, RB1, SMO

Column: 13046_2021_2016_MOESM1_ESM.xlsx-SupT1-Unnamed_6
Caption: ml of plasma, and genomic alterations were analyzed as described by Lanman et al. [3**1**]  Additional file 1
Genes (10): ATM, CDH1, EGFR, FGFR3, IDH1, MAP2K2, MYC, NTRK3, RET, STK11

Column: 13046_2021_2016_MOESM1_ESM.xlsx-SupT1-Unnamed_7
Caption: ml of plasma, and genomic alterations were analyzed as described by Lanman et al. [3**1**]  Additional file 1
Genes (8): AR, CCNE1, CDK6, ERBB2, FGFR2, KRAS, MYC, PIK3CA

Column: 13046_2021_2016_MOESM1_ESM.xlsx-SupT1-Unnamed_8
Caption: ml of plasma, and genomic alterations were analyzed as described by Lanman et al. [3**1**]  Additional file 1
Genes (7): BRAF, CCND2, FGFR1, KIT, MET, PDGFRA, RAF1
